Paper: PMC3698028
Source: Rummagene, which extracts columns of genes from supplementary tables. Genes are given as human symbols even where the study used another organism, and not in the table's order.

Column: 1471-2105-14-S9-S5.nxml--Degree
Caption: number of shortest paths passing through play important roles in gene networks [18]. Table **2**  Top 30 genes with highest degrees or betweenness in the identified subnetworkOfficial SymbolHEK2DSN1TPK1HSP82YPL141CORC1RRP5KSS1RAD53DBF2CLB2CDC5NOP15HHF1BUD21SHE2SML1RRP1HHT1HAS1YGR130CMPP10SPO12CSM1RCK1RFA1CDC20ACE2YAK1CLN2
Genes (20): WDR12, PDCD11, RRP1, EBNA1BP2, RPF2, TPK1, CHEK2, ORC1, RPF1, PUM3, HAS1, PES1, DSN1, MPHOSPH10, NOP2, RBM28, RPH3AL, EPHB3, MRTO4, RSL24D1

Column: 1471-2105-14-S9-S5.nxml--Unnamed_3
Genes (18): ORC1, CDC5L, DSN1, PDCD11, TPK1, TFF2, HAS1, ABCC8, ACE2, HIPK3, EPHB3, RRP1, MPHOSPH10, TPP1, CHEK2, ENG, CDC20, DES
